Gene lists read by software from the paper's tables and supplementary files (Rummagene). Names were converted to human gene symbols, whatever the organism studied; row order is not kept.

Genes (6): JUN, JUND, FOSL1, FOS, FOSB, JUNB
Column: 12943_2023_1913_MOESM4_ESM.xlsx-TableS2-TableS3_Target_gene_of_AP-1
Caption: upregulated genes in ccRCC cancer cells in comparison to PT cells (Figure S7A, Table **S3**)  Supplementary Material 4: Table S3. Target gene of AP-1

Genes (74): HES4, KLF2, KLF6, MAFF, BTG2, BTG1, NFIL3, GADD45B, TNFRSF12A, EGR1, FOSB, ZFP36, JUND, VEGFA, COL1A1, SERTAD1, COXFA4L2, SFRP2, ATF3, NR4A1, JUNB, DDIT4, SLC2A1, IRF1, TNFAIP3, DDX5, SOCS3, IRX3, PKM, CCL4L2, CCNL1, IGFBP5, CCND1, GEM, TPM1, FLNA, CDKN1A, CD81, FHL2, PMEPA1, JUN, SLC16A3, MCL1, RNASEK, CKB, FOS, NAMPT, ARL4C, NRN1, CEBPB, MIDN, AHNAK, UBE2S, H1-10, NDRG1, DUSP1, AREG, GABARAP, IER2, KDM6B, SERPINA1, ANXA1, LMNA, EIF4A1, ARID5B, UBE2V1, C11orf96, HSP90AB1, GNAS, PPP1R15A, KLF4, ANXA2, ZFP36L1, MYC
Column: 12943_2023_1913_MOESM4_ESM.xlsx-TableS2-Unnamed_1
Caption: upregulated genes in ccRCC cancer cells in comparison to PT cells (Figure S7A, Table **S3**)  Supplementary Material 4: Table S3. Target gene of AP-1

Genes (451): IRF4, VAX1, GBX1, EHF, SP8, GFI1, MAFK, DMRTA2, POU3F4, TBX2, JUN, MEF2A, NKX6-1, IRF5, CUX2, TBP, MEF2B, HOXB5, CREB3, BATF3, ZBED1, BACH2, HOXA10, SOX10, OLIG3, ETV1, PHOX2B, HOXC10, NKX2-8, MYBL1, EN2, CREB3L4, TCFL5, TEAD3, NRF1, HOXA9, RREB1, HOXB4, BHLHE22, FOXD2, GABPA, CREB1, STAT1, MYF6, EGR1, MLX, EGR4, OSR2, HOXA4, FOXP3, ZKSCAN1, TBX21, MSGN1, ZNF354C, EOMES, ATF7, MAZ, IRF8, ETV2, ETS1, DUX4, LEF1, ZIC4, SIX2, HOXC8, HOXC13, RORA, SP4, RBPJ, TLX2, RFX7, TFAP2E, ZBTB7B, CEBPA, MLXIPL, SRY, EMX2, E2F1, LHX2, JUND, LHX9, PROX1, ZNF140, ALX3, MYBL2, POU3F2, DLX5, CENPB, IKZF1, E2F3, ZIC3, KLF15, GLIS2, ERG, KLF11, HOXD12, NFATC4, EBF3, PRDM1, CEBPG, ATF3, HOXD3, KLF16, FOXN3, ZNF148, KLF5, FOXK1, ETS2, PBX1, VAX2, PLAG1, SOX14, ISX, ZNF143, RELB, HES2, BARX1, PLAGL2, VEZF1, TBXT, ZNF528, MITF, HOXA2, LMX1A, FOXE1, POU4F2, POU3F3, DMRTC2, TFDP1, FOXI1, NKX6-3, POU4F1, NKX2-5, FEV, SOX12, ZIC5, BACH1, ZBTB26, NFYC, GATA3, FOXC2, GCM2, POU6F1, NEUROG2, CUX1, GATA1, GLIS3, MNX1, HOXC11, DUXA, DLX6, CDX2, FOSL2, PAX6, BATF, POU2F1, FLI1, OVOL2, PROP1, OVOL1, NFATC2, CTCFL, PAX5, SPIC, HOXB8, ELF3, ZNF16, GATA6, ZNF410, ETV3, UNCX, SP3, SRF, ZNF382, HOXA7, LBX1, JDP2, HLTF, ZFP42, BARHL1, DMRT3, ELK4, ETV5, HOXC4, POU2F2, RFX5, FOSL1, ZNF136, GATA4, TBR1, HOXA5, NR4A1, OLIG1, HOXB7, FOXP1, LHX6, PITX3, STAT3, E2F6, ZBTB7A, PBX2, MEOX2, DRGX, MZF1, ESX1, POU5F1, HOXB13, ELK3, PRRX2, NFKB2, NKX6-2, IRF9, ZKSCAN5, HOXC9, MEIS3, HLF, DBP, LIN54, BCL6B, SOX2, NFATC1, SP2, ZNF652, RORC, ZNF684, ISL2, RFX3, HOXD10, LMX1B, NFYB, BARHL2, HOXD8, VSX2, NR1H4, FOXO4, RFX2, KLF10, POU5F1B, HOXD4, CREM, FOXL1, PAX7, CEBPD, HOXD13, HSF2, KLF9, SIX1, HEY2, EMX1, POU6F2, PRRX1, KLF14, PKNOX1, SOX15, CEBPB, RUNX3, PRDM4, HOXA13, PAX3, FOXK2, POU4F3, FOXA1, FOXH1, TFCP2, CDX4, MEIS2, ZNF24, MYB, PITX1, NEUROD2, ONECUT2, ZNF282, ZNF263, GRHL1, ETV4, NFATC3, THAP11, ELF5, ERF, FOXP2, ZNF682, ZBTB33, OTX1, DPRX, E2F8, GSX1, NFE2, XBP1, KLF17, KLF6, RFX1, ATOH7, OSR1, KLF13, SOX8, BHLHE23, NFAT5, NR1D2, FOXA2, YY1, E2F4, NFYA, HSF4, SHOX, JUNB, GBX2, CDX1, MSX2, FOS, HOXB6, KLF4, NEUROG1, ZNF75D, MIXL1, EGR2, LHX1, HOXD9, HSF1, E2F2, RUNX2, MAFG, GSC, SMAD5, TCF7, BSX, SMAD3, RORB, SOX13, ARGFX, KLF2, ZSCAN29, GMEB2, LBX2, ZBTB32, VSX1, ELF1, PDX1, SPDEF, HOXB2, LHX5, KLF3, HOXC12, TBX19, IRF1, HOXA1, ATF2, NFIL3, HES1, SPI1, TBX20, PBX3, TFAP2A, FOXF2, IRF2, NOTO, GLI2, FOXB1, SP9, POU2F3, GATA5, ONECUT1, ZNF274, NR2C1, EN1, HMBOX1, YY2, HOXB3, MAFF, SPIB, TFEB, TEF, GLIS1, OTX2, HESX1, EGR3, RELA, ZBTB14, VENTX, GSX2, GATA2, SOX21, FOXG1, MEF2C, FOXC1, HOXD11, MEIS1, GLI3, ZNF384, NFKB1, NKX2-2, NFE2L1, HOXA6, HOXB9, NFIA, MEF2D, ATF6, FOXD1, FOXO3, TCF7L2, TEAD1, RUNX1, TP63, CEBPE, ATF4, SOX18, SOX4, PAX4, IRF7, REL, ELF4, E2F7, ZFP57, ETV6, HIF1A, ELF2, TEAD2, IRF6, ONECUT3, GSC2, INSM1, TEAD4, ZNF740, OLIG2, RFX4, BCL6, NKX2-3, BARX2, CREB3L1, ZIC1, EBF1, GRHL2, HINFP, EVX2, IRF3, POU1F1, SP1, ZBTB7C, MSX1, MEOX1, ZNF460, RAX2, ZNF135, RAX, POU3F1, PHOX2A, FOXO6, SOX9, ELK1, EVX1, ZSCAN4, FOXA3
Column: 12943_2023_1913_MOESM3_ESM.xlsx-TableS1-Unnamed_7
Caption: factors, 21 of them belonged to the AP-1 transcription factor family (Fig. 1A, Table **S2**)  Supplementary Material 3: Table S2. Differential motif activities in cancer cells vs. proximal tubule cells

Paper: PMC10731896
